Paper: PMC11663170
Gene lists read by software from the paper's tables and supplementary files (Rummagene). Names were converted to human gene symbols, whatever the organism studied; row order is not kept.

Column: 125_2024_6286_MOESM1_ESM.pdf-4-Unnamed_0
Genes (45): ADGRL4, CBLN3, CD93, CHSY3, COL11A1, COL12A1, COL4A1, CRHR1, DUOXA2, EBF1, ECEL1, FBN1, GABRE, GABRP, GASK1B, GJC1, GSDMB, HEG1, KDR, LBP, LEFTY2, LY6G5B, MMP3, MT2A, MUC4, MYLK, NTNG2, PAEP, PAK1, PGGHG, PI3, PIEZO2, PLEKHG1, PPFIA4, PRKG1, PTPRB, RGS5, RPS29, SLC7A11, SLPI, SOCS1, SOX10, SPAG4, VIP, WNT5A

Column: 125_2024_6286_MOESM1_ESM.pdf-5-PTPN14
Genes (49): ACHE, ADAM12, ADAMTS12, AHNAK, ALDH3B2, ARMCX4, CA9, CDH17, CEACAM5, CEBPD, CHSY1, CLIC4, COL5A2, CRCT1, CXCL10, CYP1B1, DOCK11, DOK6, ESM1, EYA4, FCHSD1, FGB, FLT1, FXYD2, GAN, GPC6, IL17RB, ITPRIPL2, KCNK12, KITLG, KLHDC7B, LPP, LRRC8C, LTBP1, MUC6, MYCT1, MYO15B, NAALADL2, NCCRP1, NOL3, PAPPA, PTPRG, RBMS3, RGL3, SERPINB7, TMTC1, VCAN, WAS, XYLT1

Column: 125_2024_6286_MOESM1_ESM.pdf-6-SECTM1
Genes (49): ADGRF5, ADHFE1, AMOTL1, ASCL1, ATP11C, BCAT1, BCL2, BMPR2, CBL, CDH11, CENPF, COL6A3, DLC1, DYSF, EPPK1, FGF13, FN1, FNDC1, GADD45G, GBP4, GPR161, INS, IRAG1, IRF7, ITGA1, ITGB3, ITPR1, ITPR2, KCNC3, KLHL17, LAMA2, LHFPL2, MICAL1, NOTCH2, NPEPL1, NTRK2, PODXL, PRKDC, PRLR, PRR5, PRSS22, RAD51, RPL14, RUNX1, SHCBP1, SLC1A2, TMEM131L, ZFPM2, ZNF692

Column: 125_2024_6286_MOESM1_ESM.pdf-7-GRIK3
Genes (45): A2M, ADAMTS5, ANKRD50, ATP8A1, CABP7, CALD1, CHRDL2, COL10A1, COL27A1, CRIM1, DSEL, DYNC2H1, F2R, HILPDA, HSF4, JCAD, KIRREL1, LENG8, LIFR, LRP1, MEF2C, MIF, MLXIPL, MUTYH, NCKAP5, PAXX, PDK3, PEAK1, PLEKHG5, PRDM1, PURB, RGS11, SELENOI, SEMA5A, SHE, SLC18A3, SLC5A3, SLC9A6, TMEM273, TMEM92, TMPRSS3, VWF, ZNF697, ZNF704, ZXDB

Column: 125_2024_6286_MOESM1_ESM.pdf-8-CYP4F24P
Genes (46): C3orf80, CAPN10, CBLN1, CCDC159, CCDC183, CHN2, CNOT6L, DMBT1, DXO, EDNRA, FAT1, GIPR, GNB4, HEXD, ITGA4, KIAA1549L, KLB, KPTN, KRT19, LMNTD2, MAP3K20, MIB1, MKI67, MS4A6A, NPY1R, PABPC1L, PLEKHG4, POLD4, POSTN, PRRG1, PSAT1, RRAS, SAA1, SERINC5, SHROOM4, SLC26A2, SNRNP70, ST6GAL2, STON1, SULF1, SV2B, SYCN, TCF21, TEPSIN, WDR38, YJU2B

Column: 125_2024_6286_MOESM1_ESM.pdf-9-HEY2
Genes (48): ACAP3, ADM, ARHGAP28, BMPR1B, CBX5, CHST8, CIMAP1B, COL4A2, CYP51A1, DACT1, DDR2, DMKN, DOK3, EPHA3, FAM117B, FAM193B, FGL2, GAB1, GPX8, HECA, HMCN1, IFFO1, IPCEF1, LAMA4, LCN12, LMO1, LPIN3, LTBP2, MFSD1, MRI1, MT1X, NMUR2, NQO1, OAS2, PGR, PI15, PIDD1, PXDN, SACS, SGCD, SLC15A1, SOWAHC, SSR1, TET3, TGFBR1, TXNDC5, WDR90, ZC3H12C

Column: 125_2024_6286_MOESM1_ESM.pdf-11-Unnamed_0
Genes (48): ACOT9, ALDH1A2, CA4, CELA3B, COXFA4, CRIP1, CTRC, CTXN1, CYBA, CYP27B1, EPO, FNDC9, GLRA1, GPR179, HSD17B2, IGFBP1, KLK1, KRTCAP3, KY, LDAF1, LY6E, MPST, MT1M, NEFM, ORM1, PAK1, PDIA2, PLA2G2A, POLE4, PROSER2, PTCH1, RARRES2, REG4, S100A9, SERTAD1, SLC39A5, SOX10, STK17A, TAGLN, TCN1, TFF1, TK1, TMSB4X, TRIP6, TSPAN6, TSPO, TST, VTN

Column: 125_2024_6286_MOESM1_ESM.pdf-12-TSPAN8
Genes (46): AADAC, AZGP1, BRD10, C1QA, C1QTNF1, CCL21, CCL3, CD52, CDC42EP5, CDKL5, CELA2A, CHI3L2, CHMP4A, CLDN4, CSRNP3, DACH1, DEFB1, FGD4, GLDN, GPRASP3, HMGN5, HTR3A, IDO1, KAT6B, KRT8, LRRTM2, LURAP1L, NCOA6, NECTIN3, NEXMIF, PIK3C2B, PYCARD, PYCR3, RAB33A, RBFOX3, ROBO2, RPS3A, SERPINB3, SPHKAP, SSC4D, TNFRSF12A, TPD52L1, UBA7, WTIP, ZNF462, ZNF827

Column: 125_2024_6286_MOESM1_ESM.pdf-13-FGG
Genes (48): AKR1C1, ALDH1L1, AMBP, ASAP1, ATXN2, B3GNT7, BCOR, CAPG, CCL18, CLPS, COPS9, CRIP3, DUOXA1, FMO1, FNDC4, FRMPD1, FRRS1L, FUNDC2, GPR143, IFIT1, IGF1, JOSD2, KIF13A, LBP, LYPD1, MEIS2, MNX1, MTFP1, MYH10, OCEL1, PHETA1, PLCXD3, PLXNC1, POLR1H, RAB32, RASGRF1, RPL29, RPS21, RPS7, RUNX1T1, S100A4, SERPINA5, SLC38A5, SLC49A3, SMO, TGFBI, TSHZ1, UGT2B7

Column: 125_2024_6286_MOESM1_ESM.pdf-14-BMP5
Genes (48): ACSM1, AKR7A3, APC, CARTPT, CD151, CLEC4E, CNKSR2, COL8A2, CRISP3, CXCL10, DUSP5, EFNA4, ENPP1, ERP27, F2RL2, FGL1, FOXA3, HOMER3, IFI27, KCNK15, KIRREL3, KRT18, KRT80, LCORL, MMP9, MT1G, MYDGF, NFASC, NR0B2, PGAM1, PLEKHJ1, REEP6, ROBO1, ROMO1, RPL9, S100A13, SLC17A6, SMIM22, SNX27, SPHK1, SPINK1, TEAD2, TM4SF5, TMEM98, TNRC6B, TPRN, TRADD, VTCN1

Column: 125_2024_6286_MOESM1_ESM.pdf-15-CDC42EP2
Genes (49): ACTG1, ADAMTSL1, AKR1C3, ATRX, CASR, CCDC170, CLDN7, CPB1, CXCL11, CXCL5, CYB561D2, DAPP1, F2RL1, FUT2, GEMIN7, GPC4, HTR1F, ITIH4, JARID2, MAGIX, MAP1B, MGST1, MTMR14, MUC5B, NALCN, NCOA2, NDUFA11, NEFH, NEUROD1, NFKBIE, PCDHB14, PDZK1IP1, PER3, PGR, PLEKHA6, PNLIPRP1, PSMB10, RPS12, RPS19, SIGIRR, SLC25A34, SLC43A1, SLC4A8, SOX5, TMEM255A, VIM, WNK1, XKR7, ZNF33A

Column: 125_2024_6286_MOESM1_ESM.pdf-16-SELM
Genes (50): AKR1B10, ATP2B2, C4BPB, CBS, CCL11, CDR2L, CITED4, COMMD4, COMMD5, CPLANE2, CTRB1, EPN3, FGFBP1, GGT1, GNL3L, GPR148, HSPB7, IL4I1, IRAG2, KCNJ2, KIF21A, LGALS1, LGALS2, MAN1C1, MAP1A, MOB1B, MZT2B, NAV1, OPA3, OSBP2, PCDH7, PHYHD1, PLCH1, PLEKHG6, PPCDC, PTPRJ, RCAN3, S100A16, SFMBT2, SLC31A2, SOBP, SQOR, TNRC6C, TRNAU1AP, UGT1A6, WASHC2C, ZC3H13, ZKSCAN1, ZNF626, ZSWIM1

Column: 125_2024_6286_MOESM1_ESM.pdf-17-AQP1
Genes (48): AKAP9, ANKS1B, ARHGAP8, ASL, B3GALT2, BAHCC1, BANF1, CARHSP1, CCDC158, CIAO2B, CLEC11A, CPT1A, CPTP, EPB41L3, ESRRA, FGA, GJB3, GOLIM4, HHIP, HIPK2, KCNA3, KCNG3, KIF5C, MCC, MCRIP2, NFIC, OPN3, PDE1B, PDS5B, POLR2H, PPIG, PPP4C, RAB3B, RNF180, RPL10, RTN4RL1, SLC24A2, SSTR2, TCEAL2, TOR4A, TRPV6, UPP1, VAMP5, VDAC2, ZFHX3, ZNF219, ZNF280B, ZNF568

Column: 125_2024_6286_MOESM1_ESM.pdf-18-CEL
Genes (49): ABTB1, AKR1B1, ALDH16A1, ANO3, ANXA9, BCAS1, BLVRB, CACNA1C, CRACD, CTRL, CXXC4, DMKN, DOCK10, EIF2AK2, ERICH3, FUT6, GPRC5B, HIVEP3, HSPB8, IL23A, IL33, ITGAE, KRT7, KSR2, LMNA, LMO3, LONRF2, NEGR1, NICOL1, PALM2AKAP2, PCLO, PLCL2, PLEKHM3, RELB, RERE, RHOD, RPLP2, SLC44A4, SLTM, SNRPB, TCF4, TMEM102, TMEM120A, TMEM134, TOX, TSHZ3, TSPAN15, ZC3HAV1, ZNF326

Column: 125_2024_6286_MOESM1_ESM.pdf-19-JAKMIP2
Genes (6): DOC2B, NCOR1, NFATC2, RGL1, TRIM47, TYRO3
